Paper: PMC6172707
Gene lists read by software from the paper's tables and supplementary files (Rummagene). Names were converted to human gene symbols, whatever the organism studied; row order is not kept.

Column: 13024_2018_282_MOESM6_ESM.docx-0-Unnamed_0
Caption: expressed in humans. Alt-EEjxns that were decreased in AD were most abundant in module M3**6**  Table S6. Number of Alternative Exon-Exon Junctions in AD Risk Factor Proteins. From the twenty proteins identified as risk factors for AD by GWAS at genome-wide significance [12], five had alt-EEjxn peptides that were observed and quantifiable in the BLSA-TMT analysis (observed). The number of observed and quantifiable alt-EEjxn peptides for each of these five proteins was a subset of the total number of alt-EEjxn peptides predicted to exist after LysC digestion (peptide database). This number was a further subset of the total number of alt-EEjxns observed for each of the five proteins from RNAseq data (transcript level). For details on generation of the peptide database and transcript level numbers, see Methods. (DOCX 28 kb)
Genes (5): PICALM PTK2B CELF1 FERMT2 BIN1
